Paper: PMC12528271
Gene lists read by software from the paper's tables and supplementary files (Rummagene). Names were converted to human gene symbols, whatever the organism studied; row order is not kept.

Column: 13402_2025_1100_MOESM2_ESM.xlsx-S4-Unnamed_1
Genes (41): APOE, CCL18, CCL19, CCL3L1, CCL4, CD1C, CD3D, CD68, CD79A, CFD, COL1A1, CPA3, CST1, CST7, EPCAM, FCN1, G0S2, GAPDH, GNLY, GZMA, GZMK, HCST, HLA-DPA1, HSPA6, HSPB1, IGLL5, JCHAIN, LMNA, LTB, MMP11, MT1G, MT2A, PECAM1, RACK1, RGS5, RPS8, S100A8, SPP1, STMN1, TCL1A, TNFRSF4

Column: 13402_2025_1100_MOESM2_ESM.xlsx-S4-Unnamed_2
Genes (40): ACTA2, ACTG1, APOC1, APOD, BATF, CCL21, CCL4, CCL4L2, CD3E, CD8A, CD8B, CREM, CSTB, CTSW, CXCL14, DCN, EEF1G, FCGR3B, GZMM, HLA-DPB1, HMGB2, HSPA1A, JCHAIN, JUN, KIT, KRT8, LYZ, MARCO, MS4A1, MT1H, MT1X, NKG7, NOP53, PGK1, POSTN, RPS21, S100A9, TFPI2, VWF, XBP1

Column: 13402_2025_1100_MOESM2_ESM.xlsx-S4-Unnamed_3
Genes (37): ACTB, APOE, CCL3, CCL5, CD14, CD3G, CD74, COL11A1, COTL1, CSPG4, CST7, DERL3, DNAJA1, FBP1, FOSB, FXYD5, GZMB, HSPA1B, IFNG, IGFBP3, IL2RA, JCHAIN, KRT8, MCL1, MT1E, MT1M, NAMPT, NBEAL1, PI15, PTGDS, RPL17, RPL7, RPS17, S100A12, S100A4, SELENOS, TUBB

Column: 13402_2025_1100_MOESM2_ESM.xlsx-S4-Unnamed_4
Genes (34): ACP5, C7, CCL3, CCL4L2, CCL5, CD3G, CD69, CLIC3, COL1A1, DNAJB1, ENO1, FKBP2, FN1, GZMA, GZMH, HSPE1, IFITM2, KRT18, LGALS2, MATN3, MT1G, MT1X, MZB1, NKG7, PFN1, RPL31, RPL36A, RPSA2, S100A8, SELENOP, SOD3, TNFRSF18, TUBA1B, UBC

Column: 13402_2025_1100_MOESM2_ESM.xlsx-S4-Unnamed_5
Genes (32): APOE, C3, CACYBP, CCL20, CD8B, CMC1, COMP, CORO1A, COTL1, CSF3R, FABP5, FN1, FTL, GNLY, GZMK, H2AZ1, HOPX, HSP90AA1, HSPA6, HSPD1, LDHB, MT1F, PLA2G2A, PRF1, PTPRCAP, RGS1, RPL4, SSR4, TGFBI, TIGIT, TNF, XBP1

Column: 13402_2025_1100_MOESM2_ESM.xlsx-S4-Unnamed_6
Genes (32): AP1S2, ATP5F1E, CCL2, CCL3L1, CCR7, CD74, CFL1, COL1A2, CST7, DUSP1, DUSP2, EZR, FGFBP2, FKBP11, FN1, GCHFR, HLA-DRA, HMGN2, HSP90AB1, HSPA1A, HSPH1, IL1B, IL32, MGP, MNDA, MT1G, MT2A, RPS3A, SLC6A6, SMCHD1, SPON2, TNC

Column: 13402_2025_1100_MOESM2_ESM.xlsx-S4-Unnamed_7
Genes (33): ADIRF, ARPC2, CARD16, CCL4, CD2, CD52, CHI3L1, COL12A1, CRTAM, CXCL3, EEF1B2, FAM177A1, FGL2, FKBP2, GAPDH, GSN, HLA-DQA1, HMOX1, HSPA1B, HSPD1, ITGBL1, ITM2C, JUND, KLRD1, MARCO, MT1E, MZB1, NR4A2, RPL17, RPL34, SELL, SLC25A37, UBB

Column: 13402_2025_1100_MOESM2_ESM.xlsx-S4-Unnamed_8
Genes (35): APOBEC3G, BAG3, CCDC71L, CFH, COL3A1, CTLA4, CTSD, CXCL2, CXCR2, DERL3, DNAJB1, FCER1G, FTH1, HLA-DQB1, HMGB1, HSPE1, IGFBP5, JCHAIN, MARCKSL1, MMP12, MT1A, MT1X, MXD1, NR4A2, PRDX4, PTPRCAP, RPL3, RPS6, SERPINA1, SFRP4, SLC30A1, TIMP1, TNFSF9, TYROBP, XCL2

Column: 13402_2025_1100_MOESM2_ESM.xlsx-S4-Unnamed_9
Genes (33): ACTB, C1QC, C3, CCL5, CD52, CD69, CD83, CD8A, CRTAM, CST4, CTHRC1, CXCL8, GAPDH, GCA, GZMH, HMOX1, HSP90AA1, ITM2C, LYZ, MMP9, MT1M, NOP53, NUPR1, PMAIP1, PPP1R15A, PTGS2, RACK1, RPL31, THBS1, TM4SF1, VIM, ZFAND2A, ZFP36

Column: 13402_2025_1100_MOESM2_ESM.xlsx-S4-Unnamed_10
Genes (33): ADH1B, ANXA1, C1QTNF3, CHIT1, COL5A2, CXCL8, DEPP1, EREG, FCGR3A, FXYD2, H4C3, HLA-DPB1, HSP90AB1, HSPA6, ID2, INS, JUND, KLRC1, KLRF1, KLRK1, LTB, MT1X, MT2A, RGCC, RIPOR2, RPL22, RPL7, RPS17, SEC11C, SELENOP, SSR4, TIMP1, UCP2
